Paper: PMC9163571
Gene lists read by software from the paper's tables and supplementary files (Rummagene). Names were converted to human gene symbols, whatever the organism studied; row order is not kept.

Column: Table4.XLSX-TCGA-Gene_symbol
Caption: Click here for additional data file
Genes (896): A2ML1 ABCA1 ABI3 ACOD1 ACOT7 ACOX3 ACP5 ACSM5 ADAM12 ADAM19 ADAMDEC1 ADAMTS12 ADAP2 ADCY7 ADGRE1 ADGRF4 ADGRL2 ADPRS AGTRAP AIF1 AIM2 AKIP1 AKR1B1 AKR1B10 AKR1B15 AKTIP ALDH3B2 ALDOA ALDOC ALOX5AP ALPK2 ANGPTL4 AOPEP AP1M1 AP3S1 APBB1IP APOC1 APOC2 APOE AQP9 ARHGAP22 ARHGAP23 ARHGAP30 ARL11 ARL8A ARL8B ARPC2 ARSI ATOSB ATP6V0C ATP6V0D1 ATP6V0D2 ATP6V0E1 ATP6V1B2 ATP6V1F ATP6V1G1 BCAT1 BCL2A1 BCL7B BICD2 BLOC1S2 BLZF1 BNIP3 BST1 BTF3L4 BTK C1QA C1QB C1QC C1orf162 C3AR1 C5orf46 CA2 CACNA2D4 CALB2 CAMK2A CARD18 CASP1 CASP14 CASP5 CAST CATSPER1 CC2D1B CCL13 CCL18 CCL3 CCL3L1 CCL4 CCL4L2 CCL7 CCL8 CCR1 CCR3 CCR8 CD14 CD163 CD180 CD274 CD300A CD300C CD300E CD300LF CD33 CD36 CD37 CD4 CD53 CD5L CD68 CD70 CD72 CD80 CD84 CD86 CDA CDC42EP1 CDC42SE1 CDH3 CDK11B CDK7 CDKN1A CDKN2B CEBPA CEBPE CERS3 CES1 CHAT CHI3L1 CHI3L2 CHIT1 CHMP5 CHRNB4 CHST11 CHST15 CHST2 CLCA2 CLEC2B CLEC4A CLEC5A CLEC7A CLIP4 CLP1 CLTB CMIP CMKLR1 CMTM3 CNEP1R1 CNGA1 CNIH4 CNP COL10A1 COL11A1 COL8A2 CORIN COXFA4L2 CPA4 CPEB2 CRCT1 CREG1 CRHBP CRYBB1 CRYBG2 CSF1 CSF1R CST6 CSTA CSTB CTPS1 CTSB CTSL CUL1 CX3CR1 CXCL10 CYB5R1 CYBB CYP19A1 CYP26B1 CYP4F22 CYP7B1 CYRIA CYRIB CYSRT1 CYTH4 DAB2 DCSTAMP DCTN2 DCTN4 DDX41 DEDD DENND2C DIRAS1 DLEU7 DMP1 DNAH17 DNAJB1 DNAJB4 DNAJB6 DNTTIP2 DOCK2 DOK2 DOK3 DRD5 DSC1 DSC2 DSC3 DSG1 DSG3 DSG4 DUSP10 DUSP14 DUSP7 DYNLL1 DYSF E2F4 EDDM13 EDIL3 EFNA3 EGLN1 EGLN3 EHD3 EIF4G1 ELAVL4 ELK3 ELL2 ELOVL1 ELOVL4 ENO1 ENPEP ENTREP3 EPHA1 EPHB3 ESM1 ETF1 EVI2A EVPL EXOC6B FABP12 FABP4 FABP5 FABP6 FABP9 FAM151B FAM162A FAM20C FAM219A FAM25A FAM78B FCER1G FCGR1A FCGR2A FCGR2B FCGR3A FCRLB FECH FERMT1 FERMT3 FFAR4 FGL2 FHL3 FKBP15 FLVCR2 FN1 FOLR2 FOXN1 FPR1 FPR3 FRMD6 FSCN1 FTL G6PD GABRA3 GABRA5 GABRQ GADD45A GAL3ST4 GBGT1 GBP1 GBP2 GBP5 GBP6 GCC1 GFPT2 GIMAP4 GIPC1 GJB2 GJB6 GLDN GLRX2 GM2A GNA12 GNAI1 GNAI3 GNPDA1 GOLGA6L2 GPNMB GPR157 GPR34 GPR65 GPR68 GPR84 GPR85 GPR87 GPRIN1 GRHL1 GRN GSDMA GSDMC HAMP HAPLN1 HARS1 HARS2 HAVCR2 HBB HBEGF HCAR2 HCAR3 HCK HDAC3 HECTD3 HEG1 HES2 HIVEP3 HK1 HK3 HMOX1 HOPX HOXC13 HOXD1 HOXD11 HS3ST2 HS3ST3B1 HSD11B1 HSD17B14 HSPA4 HSPA6 HSPB1 HSPH1 HTR7 HTRA4 HUS1 HYCC1 IBSP ICAM1 ICOSLG ID3 IER5 IFI30 IGFL2 IGFL3 IGLON5 IGSF21 IGSF3 IGSF6 IKBKG IL10 IL15RA IL1B IL1RN IL20RB IL21R IL27 IL2RA IL36RN IL4I1 INHBA INKA1 IPO13 IPPK IRF5 IRF6 IRX2 ITGA5 ITGAM ITGAX ITGB2 ITGB5 ITPRIP IVL JMJD4 JUN JUNB JUP KCNAB2 KCND2 KCNG1 KCNK13 KCTD11 KIAA1549L KIFAP3 KLC3 KLF7 KLHDC8B KMO KPLCE KPRP KRT1 KRT14 KRT16 KRT25 KRT3 KRT32 KRT33B KRT5 KRT6A KRT6B KRT6C KRT75 KRTAP4-1 L3MBTL4 LAD1 LAIR1 LAP3 LAPTM5 LAT2 LCE1A LCE1B LCE1C LCE1E LCE1F LCE3C LCE3D LCE3E LCE6A LCP2 LDAF1 LDHA LGALS7B LGI3 LGMN LHFPL2 LILRA2 LILRA5 LILRA6 LILRB1 LILRB2 LILRB3 LILRB4 LIPK LPAR5 LPL LRP1 LRP10 LRRC15 LRRC25 LRRC42 LST1 LTA LY86 LY96 LYPD3 LZTS1 MAF MAFB MALT1 MAP1LC3B MAP4 MAP7D1 MAP7D3 MAPKAPK2 MAPRE3 MARCO MAX MBD1 MBD2 MCEMP1 MDFI ME1 ME2 MEAK7 MED8 MEIKIN MEMO1 MEPE METRNL MFN2 MFSD1 MGAT1 MICALL1 MMP12 MMP14 MMP8 MMP9 MNDA MPP1 MRC1 MREG MRGPRX1 MRO MS4A14 MS4A4A MS4A6A MS4A7 MSANTD3 MSN MSR1 MSRB1 MT1X MTPN MTSS1 MUCL1 MUL1 MYC MYH4 NAA20 NAB2 NAGK NAMPT NAPA NCAM2 NCCRP1 NCF2 NCK2 NCKAP1L NDRG1 NDRG4 NDST1 NECAB2 NECAP2 NECTIN1 NECTIN4 NEDD8 NEFL NEUROG3 NFASC NFIL3 NFYC NHLH2 NHP2 NIPAL1 NIPAL4 NKAIN1 NKX3-2 NLRC4 NLRP3 NOCT NOD2 NOTCH3 NPC1 NRBP1 NRDC NRP1 NRROS NTAN1 NTM NTMT2 NXPH4 ODAPH OLFML2B OLFML3 OLR1 OSCAR OSGIN1 OSM OSTF1 OTOA OVOL1 P2RX7 P2RY6 P4HA2 PACC1 PARD6G PARP12 PARVG PCOLCE2 PCYT1A PDCD1LG2 PDE1B PDE1C PEA15 PEDS1 PELO PERM1 PERP PFKFB4 PGAM1 PGD PGF PGK1 PGLYRP4 PGM2 PHAX PHLDA3 PI4K2A PIEZO1 PIK3R5 PILRA PIM1 PINK1 PITHD1 PITX1 PKD2L1 PKP1 PKP3 PLA2G15 PLA2G2F PLA2G4E PLA2G7 PLAU PLCD1 PLD1 PLD3 PLEK PLEKHM2 PLEKHN1 PLEKHO2 PLTP PLXDC2 PNLIPRP3 PNRC1 POLR1D POSTN POU3F1 PPFIA4 PPFIBP1 PPP1R13L PPP1R18 PPP1R9B PPP2CA PPP2R2B PPP2R2C PPP2R3A PRDM1 PRDX1 PRELID1 PRNP PROS1 PRSS27 PSAP PSMB2 PSMB5 PSMC2 PSMD7 PTCRA PTGS1 PTPRF PTPRO PVALB RAB18 RAB22A RAB31 RAB35 RAB39A RAB5C RAB7A RAB7B RABGGTA RAP1A RAP2A RAP2B RAP2C RARG RARS1 RASGEF1C RASGRP3 RASGRP4 RASSF4 RDH16 RECK REEP4 REP15 RGS1 RGS14 RGS16 RGS19 RGS20 RHCG RHEB RHOG RIMS3 RIN2 RIT1 RNASE1 RNASE2 RNASE6 RNF11 RNF149 RNF187 RNF19B RNH1 RPL17 RRAGC RSAD2 RTN1 RTN4 S100A10 S100A11 S100A12 S100A8 S100A9 S1PR5 SACK1G SAGE1 SAMD9 SAMSN1 SBSN SCARB2 SCD SCIMP SCN2A SDC1 SDR9C7 SDS SEMA5B SERPINB5 SERPINE1 SESN2 SFN SFXN1 SH3BGRL3 SHB SIGLEC1 SIGLEC11 SIGLEC5 SIGLEC7 SIGLEC8 SIGLEC9 SIRPA SIRPB2 SLAIN2 SLAMF8 SLAMF9 SLC10A3 SLC11A1 SLC12A8 SLC15A3 SLC16A10 SLC20A2 SLC25A43 SLC2A1 SLC2A3 SLC2A5 SLC2A9 SLC31A2 SLC37A2 SLC38A12 SLC38A7 SLC6A11 SLC6A12 SLC7A7 SLC8A1 SLC9A7 SLCO2B1 SLN SMAD7 SMIM3 SNAI1 SNAI2 SNX10 SOST SOWAHD SOX7 SPANXC SPANXD SPI1 SPOCD1 SPPL3 SPRYD3 SPRYD7 SPSB1 SPTA1 SQLE SRGN SRP68 SRRM3 SRXN1 ST3GAL1 STAB1 STAC3 STIMATE STK40 STX11 STX4 STX6 SUCNR1 SUGCT SYT6 TAF12 TAF13 TAGLN2 TASL TBC1D9B TBCA TBXAS1 TCAF2 TCOF1 TDO2 TFEC TFG TGFBI TGM1 THBD THEMIS2 THSD1 THY1 TIGAR TIMD4 TIMMDC1 TIMP3 TINCR TIPE2 TLR4 TLR7 TLR8 TM4SF19 TM6SF1 TMBIM1 TMCC2 TMCC3 TMEM109 TMEM121B TMEM132A TMEM150B TMEM165 TMEM254 TMEM255A TMEM268 TMEM40 TMEM45A TMEM51 TMEM52B TMEM79 TMEM81 TMIGD3 TMOD2 TMPRSS11E TMPRSS11F TNFAIP6 TNFRSF1A TNFRSF9 TNFSF12 TNFSF13B TNFSF4 TNFSF9 TOLLIP TOX4 TPD52L1 TPST2 TRAPPC3 TREM1 TREM2 TREML1 TRIL TRIM16 TRIM6 TRPM2 TRPV2 TSLP TSPAN5 TTC4 TUBA1C TUBA4A TUBB6 TXNDC17 TYMP TYROBP UBAP1 UBC UBE2B UBE2D2 UBE2D3 UBE2E2 UBE2G1 UBE2Q1 UBE2QL1 UBQLN1 UPP1 USP5 VAMP3 VAT1 VDAC1 VENTX VSIG10L VSIG4 VSNL1 WDFY2 WDFY4 WDR91 WNK1 WNT11 XG XIRP1 YKT6 YRDC YWHAG YWHAQ ZBTB7B ZCCHC9 ZDHHC18 ZEB2 ZMAT2 ZNF185 ZNF365 ZNF385A ZNF750 ZNF804A ZYX

Column: Table4.XLSX-GSE39001-Gene_symbol
Caption: Click here for additional data file
Genes (341): ABCA1 ABCE1 ABCF2 ABL1 ABT1 ACACB ACOT9 ACP2 ACP5 ACTR2 ADAM15 ADAP2 ADAR ADARB1 ADCY3 ADGRE2 AFF3 AGPS AHSA1 AKR1B1 AKT3 ALX4 ANGPT2 ANKH APOL3 APOL6 AQP4 ATG5 AURKB AURKC AXL B4GALT6 BCL2L10 BMAL1 BMP1 BRCC3 BTN3A3 C1QA C1QB C3AR1 CABP1 CALD1 CAPRIN1 CARTPT CASP1 CAV1 CBX4 CCL13 CCL2 CCL8 CCND1 CCNK CCT2 CCT4 CD14 CD163 CD44 CD72 CD93 CDK17 CDK5R2 CFHR2 CFLAR CHEK2 CHORDC1 CHST11 CHST2 CLEC5A CNOT3 COL11A1 COL13A1 COL4A1 COL5A1 CREG1 CRLF3 CSF1 CTNNA2 CTSL CUL1 CXCL10 CXCL11 CXCL8 CYP7A1 DAZAP2 DCAF7 DCTN4 DDB1 DDX10 DIAPH3 DLD DMP1 DNM1L DUSP11 DUSP9 EHMT2 EIF2AK2 EIF2S2 ELOVL5 EMP3 ERCC8 ESM1 EXOSC2 F2R FADS3 FASN FBN2 FBXO2 FCER1G FCGR2A FCGR2B FGL2 FH FLNA FLT1 FOSL2 FPR3 GCG GDE1 GDF11 GDI2 GLO1 GLRA3 GLUD2 GNLY GOLGA6A GOSR2 GPHN GPR65 GRAP2 GRB2 GRSF1 GSDME GTF2A1 GUCY2C GZMA H3C11 HADHA HCRTR2 HEBP1 HK3 HNRNPDL HSD17B1 HSD17B3 HSP90AB1 HTR2C IARS1 ICAM1 ID3 IFIT3 IL15RA IL2RB IL6 IRAK4 ITGA4 ITGA5 ITGAL IVD KCNK10 KIF2C KLC1 LAPTM5 LAT2 LCP1 LGMN LIPA LMAN1 LPAR3 LRP12 MAPKAPK5 MARCO MATN1 MAZ MED17 MED6 MED7 MEST METAP2 MGAT4C MLLT10 MME MMP12 MMP3 MMS19 MPV17 MRAS MRC1 MRPS7 MS4A4A MS4A6A MSH3 MSL3 MSR1 MTMR2 MYH9 MYO5A MYO7A NEU1 NFKB1 NFRKB NFS1 NID2 NMD3 NME1 NOLC1 NPC1 NPM1 NRBP1 NRP1 NUP107 NXF1 OAS1 OAS2 OAS3 OASL OGT OLR1 OR2J2 OR7A17 ORC2 ORC4 P2RX7 P2RY6 PANX1 PARVB PAXBP1 PCBP2 PCSK1 PCYOX1 PDAP1 PDCD5 PHB1 PHB2 PILRA PLAG1 PLD3 PLIN2 PNO1 POLR2B POSTN POU3F4 PPID PPP1CC PPT1 PRF1 PRKAG1 PRMT1 PRMT5 PRPF4 PSAP PSAT1 PSMA1 PSMD12 PTGS1 PTPN12 PTPN14 PTPRM PTTG2 PTX3 RAB1A RAB23 RAC2 RAD51C RAN RANBP2 RANGAP1 RAPGEF1 RARS1 RC3H2 RFPL1 RGR RNASE1 RNF13 RNF14 RPL26L1 RSL24D1 SAP30BP SCARB2 SEC22B SEC23A SELENOT SERPING1 SERPINH1 SESN1 SGPP1 SIGLEC1 SIGLEC8 SIRPA SIX6 SLC13A1 SLC16A1 SLC20A1 SLC31A2 SLC38A2 SLC6A9 SLCO2B1 SNX10 SSB SSRP1 ST3GAL1 ST3GAL6 STC1 STIP1 STMN3 STX16 SUB1 SUPT4H1 TAF1 TAP2 TBK1 TCFL5 TDO2 TDRD1 TENT4A TGFBI TLR4 TMED10 TMX1 TNFSF4 TOR1A TREM1 TREM2 TXNIP TYROBP UBE2D3 UBE2L3 UBE2L6 USP14 UTP3 UTP6 UVRAG VAMP5 VIM VRK2 VSIG4 WARS1 XAF1 XPC XPO1 ZNF207 ZNF221 ZNF331

Column: Table4.XLSX-GSE9750-Gene_symbol
Caption: Click here for additional data file
Genes (319): ABCF2 ABHD5 ABI1 ACSL1 ACTR3 ADAM8 AFAP1 AGPS AHSA1 AIP ALDH1B1 ALOX5AP AP4S1 APC APOC1 APOE ARF6 ARFIP1 ARHGAP35 ARRB2 ASMTL ATP5PB ATP6V0E1 BHMT BPGM BUD31 C1D C3AR1 CAND1 CAPZA2 CASK CCK CCL13 CCL4 CCR3 CCRL2 CD14 CD1E CD300A CD70 CD99 CDC5L CDH1 CDKAL1 CDKN1A CDKN3 CEP164 CHRNA3 CHRNB1 CIAO1 CKS1B CKS2 CLIC4 CLP1 CNTRL COBLL1 COPE COX8A CPOX CRKL CTNNB1 CUL4B CYBB CYTH1 DCTD DCTN3 DDX18 DDX3X DEFA5 DGKI DMAC2L DNAJB1 DNAJB4 DPM2 DPYD DR1 DSTN DUSP10 EIF1AX EIF1B EIF4E ELOVL2 ERI3 F2RL1 FBXW2 FCGR2A FCGR2C FLNA FPR1 FPR3 FTH1 GAP43 GEMIN2 GGCT GLE1 GM2A GNA13 GNAI1 GNAI3 GNB1 GPR6 GRM3 GRM5 GYPB H2AZ1 HAT1 HBD HCAR3 HES1 HIC2 HIP1 HLA-DOA HLA-G HMGN4 HMMR HNRNPF HSD11B1 HSDL2 HSP90AA1 HSPA12A HSPA1L HSPA4L IARS1 ICAM1 IFIH1 IFT25 IGLL1 IHH IL24 ILF2 INPP5D KAT2B KCNN1 KDM1A KDM5B KIR3DS1 KLC1 KPNA4 KRT76 LANCL1 LAPTM5 LCOR LGMN LILRB2 LILRB3 LYSET LYST M6PR MAD2L1 MAML3 MAP1LC3B MAP7 MAPK1 MAPK1IP1L MCL1 MED14 MEFV MEGF9 MEP1B METTL13 MICAL2 MINDY2 MKRN2 MMP12 MOK MPC2 MRC1 MRPL19 MRPS14 MSH2 MT1HL1 NCAPH NDUFB6 NEDD8 NEMP1 NEU1 NEU3 NFASC NGDN NIPSNAP2 NPY5R NR1I3 NRAS NSD2 ORM1 OSBP P2RX1 P2RX7 PATJ PDE4DIP PDK1 PEA15 PEX10 PFKFB1 PFN1 PFN2 PGF PGK1 PHEX PHOX2A PIGH PLK4 PNLIPRP1 POLD4 POLE3 POLR2D POLR2F POLR2G POP4 PPP1R3A PPP2R5C PRKAA1 PRMT5 PRPS1 PSMA3 PSMA7 PSMC1 PSMD12 PSMD8 PSME3 PSRC1 PTGS1 PTP4A3 PTPRO PWP2 RAB14 RAC2 RAD1 RAD23B RANBP1 RANBP3 RAP1A RAPGEF1 RHOA RIMS2 RIPK1 RNF14 RNGTT RRP1B RTCA RYK SAFB SDHB SEC61G SH2B3 SIVA1 SKA1 SKAP2 SLC11A1 SLC14A1 SLC29A1 SLC31A2 SLC38A6 SLC3A2 SLC67A2 SMAD3 SMPDL3A SNAI2 SNRNP40 SNRPC SNX2 SOCS6 SOS2 SP1 SPI1 SPTLC1 SPTSSA SS18 SSBP1 ST8SIA4 STAM2 STEAP1 STIP1 STK17A STK17B STX11 SULF1 SUSD6 SYPL1 TAF12 TASOR TCP11L1 TDO2 TEF THBD TLN1 TM6SF2 TMED5 TMX1 TNFAIP3 TRIM16 TRIM27 TRIP11 TRPM1 TUBB3 TXNDC9 UBE2C UBE2M UBE4B ULK1 UNC13A UNC50 UQCR11 VAV1 VPS37A WASHC5 YIF1A YLPM1 YWHAH YWHAZ ZBTB6 ZFX ZNF318 ZNF550 ZNF7 ZNF74 ZNHIT1 ZNHIT3 ZPBP
